Paper: PMC5865691 (part 1 of 2)
Gene lists read by software from the paper's tables and supplementary files (Rummagene). Names were converted to human gene symbols, whatever the organism studied; row order is not kept.

Column: oncotarget-09-14580-s004.xlsx-Table_4-Unnamed_1
Caption: H3K36me3 signal increases dramatically at 5ʹCEs, as in the case of ZKSCAN1 (Figure 2H, **Supplementary Table 3**)
Genes (1582): NAB1 MIER1 GALNT7 LCLAT1 XPA MARVELD2 EIF3E RNF111 BCAS3 RIGI SCAF8 MAP3K1 ZNF133 EIF5 CCZ1B MTX2 MBNL3 EGLN1 ROCK1 PCLO LRP1B KDM1B ZBTB40 ATG2B LRCH3 GCN1 INTS3 ASH1L CDC73 MED13 PTDSS1 CDC42BPA IGF1R TRIP12 ZNF586 C17orf67 MTCL2 AHNAK EPCAM CEP350 REL PALB2 CEP72 ZC3H7B PIK3C2B NEMF STAU1 VPS13B EXOC6B BACE2 SP3 XRN2 TMOD3 TRAPPC8 PPP3CC CWF19L2 PPFIA1 ENPEP ASXL1 MTCL1 PHAX ZFHX3 FRYL GTF2F2 ATP7A KIDINS220 NCOA3 RNF13 SUPT5H TMEM120B SLC9A7 SP100 ITM2B LRP6 EDC3 FBXO11 FBXL5 HIPK3 SMYD3 RMND5A BZW2 MED12L BTAF1 CHST15 TCF25 USPL1 PDXDC1 PHTF1 ACTR2 WDR7 PSMD9 LMBR1 LCOR SPAG9 SLF2 ABHD17B OTUD4 MBTD1 DPP3 CLEC16A CAMKMT TLCD4 ZNF331 METTL3 ESR1 HSDL2 ALMS1 PPP1CB NFATC2 LDLRAD3 SRCAP FAM114A2 SHOC2 INPP4B PPARG ZC3H14 ARHGAP10 PRORP HSPA9 SLMAP OXCT1 CPEB2 CREBBP MRPL47 KAT6B COL24A1 TTC8 HTT DNAJC3 DNAJC13 CNTROB SMAD2 NBEAL1 DAP3 SETDB2 TBC1D5 TEX9 PPP2R5A LTBP1 CEP85 PDXK SARS2 HECTD2 NFATC3 RSL1D1 WAC TTC6 GTF2E1 TICRR CUL5 KAT6A ATF1 LARP4B CCT4 TAF4 MVB12B WDR1 SLC4A7 PTTG1IP SEC16A SEZ6L2 UTP4 ZDHHC21 MAP2K4 DDX21 USP25 CANX REPS1 CCDC148 LRP5 NPEPPS TXNL4B MRPS31 AP3S2 MYBL1 BRAF JARID2 CEP85L SDF4 SOS2 DGKD WDR20 HERC3 KHDRBS1 GABPB1 MASTL VIRMA SLC9A8 GPBP1 BBX STX16 ISOC1 POLQ SRBD1 PTGR1 CREB1 MAST3 PPP4R3A TMEM165 MIA2 MRPS35 CAST ABCA3 ELF2 NEK7 RASA1 DNMT3B DIP2C MIER2 ZKSCAN1 PRMT2 PPIL4 SWT1 DDI2 TP53BP2 OAT ZNF418 ADPGK SCLT1 SARNP NUP210 CHD8 DLG5 NDUFA10 PHLPP2 PNN CUL3 EIF4G3 OSBPL11 SULF2 SCUBE2 ZFAND6 HMBOX1 EYA3 ANKHD1 HACD1 GRM4 SCAP NUP54 UBXN4 FIP1L1 CWC27 CNTRL FOXO3 ZMYM2 ADAM22 KDM8 RAB21 SLC39A8 MINDY3 KANK2 TAMM41 SFI1 TIMP2 FOXP1 MID2 COG2 C6orf136 NBAS PSPC1 TNPO3 XPO5 PPM1B MFN1 DROSHA CRKL ERCC6 SMURF2 PLEKHM1 FOXK2 CDK13 MAP3K2 MROH1 TANC1 HECW2 FRMD4A DISC1 GTF3C5 OGDH RBM23 CD276 ARNT2 AOPEP KIF16B HERC2 INTS8 UBE2G1 JADE2 UNK GRIK2 CUX1 USP45 HACL1 VRK2 RHBDD1 PARD3 ATP6V1H OXR1 ZDBF2 FOXK1 ERBB4 NSUN2 SEPTIN2 BRD1 UBE2D2 WWC3 ITPKC KYNU LIFR UBE3C SAMD4A TAB2 BDP1 STX6 AQR USP34 CAB39 CD99L2 EHBP1 PIP5K1C PARPBP SGCG TNPO1 SS18 FBXL17 SPECC1 BPTF GABPB2 NAPB NUP98 BAZ1B CAMSAP2 ANKRD26 IFT46 NMRAL1 PLEKHM3 ZNF398 FBXW7 LATS2 SATB2 CAMTA1 SLK MARK4 HBS1L ZNF124 PRDM2 SANBR TOGARAM1 BRF1 RREB1 AGO2 CCDC9 POF1B RABGAP1 AAGAB NHSL1 DDHD1 ZZZ3 UHRF2 TOLLIP PCBP3 HECTD1 MYBL2 RAB2A THSD4 PTPDC1 HABP4 MGAT5 UBE3D KLHDC4 IARS1 NOL10 MED4 SUPT16H MNAT1 ATXN1 RAB31 PHF20 RERE PPP1R13B EPS15 ELK4 BRWD1 AFTPH UQCRC2 HELZ METTL6 ZBTB1 TOP1 CNOT6 MAP3K21 MTDH PTK2 MAPDA IGF2R RNF19B KLC1 SMC3 ANKRD17 LPGAT1 LATS1 SCFD1 TBC1D14 CTBP1 NUDC MYO6 AEBP2 PHKB CCSER2 PITRM1 RFWD3 CTNNA1 EZH2 PHF21A APBB2 SERINC3 TEX2 EIF3B CD46 UEVLD BAIAP2 SUPT20H PDGFRL SLC33A1 GSK3B CDK17 PARP9 ATF7IP2 WDR59 UBAP2L MYCBP2 NOM1 SLC30A6 VPS36 COG3 RAD51C STX5 SMC1A CUL2 SLC7A2 VPS13D ARHGEF28 UVRAG RPA1 ASPH PRMT3 ZBTB46 NUP214 CBFB UGGT2 RNF10 STK38 ATP9B CACUL1 TMEM245 TLK1 DNAI4 SETD3 TMLHE ATRNL1 AXIN1 MARCHF7 USP8 PSMD14 SLC2A13 PCCA GMPS NKIRAS1 CHFR BRINP3 DPH7 ZC3H6 GPD2 STRN PET117 CC2D1A EPB41L5 VAMP3 PAWR UBE3A SLC25A26 CHMP5 MAP7 PTPN2 ARHGEF12 PITPNB PTPRK QTMAN EIF4B ATP13A3 CFDP1 USP1 VPS50 CLASP2 KIF5B WDR43 ATAD2B MAST4 VMP1 CASP8AP2 CHSY1 KDM5A PSD3 MYO9A WDR89 TNFRSF21 KLHDC10 ADGRV1 PCNX2 DGKE IBTK DDX60 FOXJ3 ZNF81 TUSC3 MYO9B POLI TANGO6 CD163L1 SDCCAG8 GRHPR BBS9 UPF2 PRKG1 ATG7 HADHB SBNO2 TPM4 HIF1A OMA1 DEK TDRD5 DCAF6 PPA2 EFNB2 PCMT1 SPPL3 AGK ZNF516 ME1 GNAS SMARCC2 DSCAM LMNB1 RPS6KA5 NUP205 EHMT1 RNF216 MTUS1 GFRA1 CELF1 ADCY1 PIAS1 NCKAP1 GCAT HOOK3 MPPED2 RAB6A ARL13B VWA8 WIPI1 CCNB1 TRIP11 NPNT DCLRE1B MAPK9 NAA16 ZNF514 NCAM2 RIPK1 TDRD3 HP1BP3 UBE2K UBXN2A DHTKD1 SPIDR CNOT1 CD109 RBM39 TERF2 LIN54 UBE2Q2 DNASE2 HUWE1 FTO ZNF236 ANKIB1 FUT8 SMC4 SIPA1L3 CCDC125 PHF14 ST8SIA4 TET2 POLA1 FANCI STK4 YEATS2 FCHSD2 GSPT1 ERCC4 MRPS18B ZSWIM6 NUDCD3 POLD1 DCUN1D4 CCSER1 ZNF142 MTMR12 KCTD3 RAD18 ORC3 TET3 KMT2E USP48 ZNF362 TRIM37 KIF13A FAM53B SUCO TRIM24 ATP23 ZP3 CDS1 FIG4 TAOK1 UGP2 CACTIN ZNF525 SELENOI TBK1 BANP COP1 PPP2CA SPG21 VPS13C SLC60A2 PILRB DTWD2 CAMLG NUFIP2 TMCC1 SHANK2 RNF149 PRUNE1 VTI1A AARS1 SKA3 MIMS1 RARS1 AURKA DEPDC1B PRKAA1 ANO6 UBA2 ARHGAP5 DNAH14 MRPL22 MLH3 TMED2 TTC13 POMT1 SLF1 SYTL5 MYOF NSD2 PMPCB PGR PARP4 SAP130 RCOR1 PEX13 SF3B1 DOCK7 WWP1 FAM120A PTBP2 RAB5A MDM2 DPY19L1 WSB1 CLASP1 GLCCI1 RBM6 MAPK1 XPO1 SLTM PCNX4 CAP2 CARHSP1 ELP3 AGAP1 ZNF766 PAPOLA HNRNPC DCAF5 CHAF1B PARN CRY2 KANSL1 TMEM135 FAM193B TRAF5 OLA1 DNAJC6 DDX6 KATNIP CDK19 CAPZA1 REXO4 FANCL CCDC90B DNAJC5 GPATCH2 SDK1 PSMB1 PTPRA ADAMTS17 SAFB2 REPS2 GRB14 DNAJC1 NFKB1 TUT7 WAPL CHD2 ORC5 MITD1 TBC1D12 ESRP1 RIC8B USP42 PRPSAP1 AFF4 AMOTL1 TBC1D1 EVL POLE2 SCAF11 NUCKS1 TMTC2 AFG3L2 SDHAF2 SCCPDH ACVR2A CEP128 FHIP2A EPHA6 GFPT1 MLYCD DOCK5 FBXO7 CLNS1A RIT1 QSER1 ASH2L C1orf50 MSANTD3 TMEM116 MSH3 CDH18 UBR5 NBPF1 TMEM268 EMSY SLC38A10 PTGES3 USP3 PPP2R5C ITCH NF1 RAB7A GATAD2A GPBP1L1 SMYD4 TLE1 STAG2 CNOT8 SCYL2 GTPBP4 VAPB RAB11FIP1 TUBGCP3 RAD23B IPO9 SMARCC1 GREB1L EEFSEC CLTC SORT1 NRF1 NLK DDX42 TRPC1 ATXN2 NR2F2 ATAD2 CRCP FGFR2 RAPGEF5 BAZ1A ELP2 RILPL1 RBM12 PRKAR1B NBEA CDR2 PPP6R2 SULT2B1 NHLRC2 ATF7IP COG5 GIGYF2 CHD6 FAF1 SLX4IP YIPF4 TBC1D30 NAALADL2 HAGH TOM1L1 OSBPL2 TC2N ATE1 ARFGEF2 PSMD1 ARF3 PCSK6 PBX1 PAK2 EXOC6 TRAPPC9 SPATS2 NOLC1 PRR14L TNNT1 SACK1B HERC4 GIN1 EED NMNAT1 MFN2 CAPRIN1 HIPK2 C2orf42 ECPAS TCFL5 CSDE1 FBXL4 XPNPEP3 ABHD2 DTNB MCCC1 REV1 TRIM33 SNRK EDEM3 EFR3A ILKAP VTA1 CNOT2 YAP1 INTS2 ARFGEF1 CLIP1 TASOR ATP9A ETFA CREBRF DHX34 SUMF1 ATL3 CCDC91 MTRF1 PDCD11 XRN1 SLC25A16 GOLGA1 STK3 PLCH1 TBCEL AMBRA1 GLIS3 ADAMTS13 RAI1 CCAR1 MAN1A2 NEDD1 SEPSECS PRELID2 SENP5 KLHL24 FAM185A ABI2 CIZ1 SMAD5 PIGB CBFA2T2 NOCT CEP95 SRSF4 PWWP2A SETD2 KDM4B CFLAR RBM5 STK11 GPATCH2L GGCX UBN2 UCHL3 BAZ2A ZNF782 MEIS3 BAZ2B BRAP PPM1H ST7L ICA1 TANC2 ERBIN RAD54B AGFG1 PPM1D FBXO9 TXNDC11 UBR2 RNF138 MARCHF6 PRCP DERL1 SYTL2 SLC12A7 ZZEF1 WDR74 PRMT5 BACH1 DCBLD2 CDYL GSAP FBXW8 DENND1A NNT CEP43 CYRIB ZCCHC2 ZBTB44 EIF2AK1 ZNF562 SEMA3C GNB1 ABR CHEK2 ENO1 RAB23 NDUFS1 PDIA3 CCDC6 EIF2AK4 TASP1 PPP4R1 FAM216A GOSR1 C6orf141 LCORL RBBP8 CHAF1A NCOR2 TMPO CCNY EIF3H RPRD1B RELL1 TNS3 GALK2 RNF169 PDIA4 ASCC3 POLR2A SEC24B WDR41 TNPO2 SCAMP1 RCL1 R3HDM1 ATRX CCDC134 GGA3 TNKS2 BMP7 HIPK1 TAOK3 RPRD1A OPHN1 SOX13 AHCTF1 SP140L SLC11A2 CDC42 RPS6KB1 EPHB4 EEF2K PDS5A RANBP17 DHPS PLOD2 ANO10 CPNE3 RAPGEF1 DNM2 GOLPH3 RASSF3 FKBP15 DDX27 ZNF367 CADPS2 MSH2 PKP4 PATJ RSBN1L RNASEH2B MBD2 MIB1 SPEN PKD2 HNRNPLL LDLR SCRN1 MAPK8 TFDP2 RYK ZNF652 FAM13B CEPT1 ATXN10 LSM14A PHF12 KLHL8 C8orf76 PCNT PHC3 ARAP2 MAP3K4 CSE1L CEP89 SRFBP1 MLLT3 KIAA0319L TTBK2 NEMP1 SNX5 TSC2 AGTPBP1 SEPTIN10 NUP50 BMPR2 SPAG1 RSF1 TIMMDC1 TTC39C PLEKHM2 LUC7L2 PAN3 ACSF3 AGPAT5 CYP51A1 PRRG1 ARL8B KIF20B KDM4C UBQLN1 UBP1 DOP1B ZDHHC20 NEK4 KDM3B COBLL1 MTNAP1 BRIP1 DNA2 CAMSAP1 CCT2 ZNF800 PUM2 ARHGAP32 ASAP1 SNX13 PIK3R3 STRBP PPP1R21 EMB UXS1 MAD1L1 RPE SEMA4B SOBP DDX17 KIF24 GINS1 XPR1 SYNE2 FKBP3 SEPTIN9 FARS2 BMAL2 GRHL2 OGG1 UIMC1 ZC3HC1 UTRN CTCF DTNBP1 TRIO N4BP1 FNBP4 SLC15A4 DBP EXO5 SMARCA5 DNAJB12 RBM33 REV3L PBX3 TSPAN15 YPEL2 CELSR1 ADAMTS19 CDH1 ARID4A KANSL1L MAP3K5 MLLT10 TTC28 TTC7A ESYT2 POLR3C THAP4 CTNNBIP1 BTBD10 TULP4 SLC38A1 IDE MLLT1 TTC3 ZNF91 EIF4E3 FMN1 TRPM7 SLC39A10 STARD10 MBOAT2 ITPR2 DYNC1H1 STRN3 PRKACB BRWD3 TENM3 NEO1 SCAPER MRRF FKBP8 MANBA TMEM181 KPNB1 PDE8A RBL1 SLC12A2 PARD3B CARF VRK1 TRAFD1 RPRD2 PUS7 KIAA1958 SPICE1 ARMC9 RSRC1 AKAP13 R3HDM2 CCZ1 SNX25 PDHX PPP6R1 ECT2 NEIL3 PUM1 GDI2 MAPKAPK5 SPATS2L MATR3 SLC25A13 SGMS1 KLHL5 MON2 ARHGAP12 SPG11 ANK3 CARMIL1 NUP35 CSPP1 PHLDB2 SLAIN2 ST3GAL3 PAPSS1 AFF1 LRCH1 ANKRD13C RLF AZIN1 DLG1 CCDC47 ZC3H12C AP4E1 ETNK1 LARP4 RTF2 NFAT5 ULK2 PFKP GTF3C1 LRPPRC TJP1 ZMYND8 PICALM EXOC2 SAV1 TP53BP1 ERBB2 YTHDF1 ERGIC1 RBPMS ADARB1 ROBO1 PCNX1 PSMA7 IQGAP1 CRAMP1 ANKS1B NRIP1 GPD1L STAM2 CTDP1 PSMD5 LEPROTL1 NETO2 FAM169A PIK3R1 RC3H1 WDR33 CEP70 WDR37 TPST1 ZFAT NECTIN1 PHIP UTP18 ARSG ARMH3 SUCLG2 TXNDC16 CHD7 DPP8 HMGCLL1 PDS5B ARIH1 GSE1 RTN4 HPS5 SMARCA2 FBF1 TMEM138 MAGI1 DAGLB EIF3C ING5 CDYL2 ANKRD36 NFE2L2 ELMOD3 PLPBP DHDDS RPS6KC1 EPHA3 RMDN3 ABCC5 NUP153 TNRC18 SETD5 PLXDC2 KPNA5 ATXN7 SBDS DMTF1 SYT1 SF3B3 ZNF566 WDFY3 NRDC GRTP1 LRBA GLE1 ELF1 CCDC14 FAM20B WDHD1 CNOT10 TAF2 SIRT5 USP31 PPWD1 CATSPERB DDAH1 CCNE2 SIPA1L1 URI1 TMEM38A SEC31A MAPK6 TRNT1 SGPL1 NUSAP1 PTPN13 HOMER1 ZNF638 VPS35L OGA ZNF839 CCDC7 ABTB2 GAPVD1 CHD1L CTNND2 STAG1 RASA2 KMT2C PSEN1 RUNX1 PTBP3 RALBP1 ACAD11 PEDS1-UBE2V1 MRTFB ENGASE LAPTM4B CAPN7 THOC2 KTN1 MYO5B PMS1 TBCD FARP2 NAGLU USP7 RBL2 FGD6 PTPN9 DOCK1 PARP14 ACP6 PALS2 ANKRD11 ZFC3H1 GLG1 CCDC66 SEC23B HAT1 STK39 ATP11C TPD52 WDPCP ACSL3 MOCOS UBE2Z ITPRID2 SNX14 TRMT61B PCMTD1 APOOL TMEM65 DCTN6 SMG1 SNX1 CDK8 MESD ZCCHC17 TM9SF3 QKI CPSF6 KEAP1 COG6 GRIP1 TMTC1 PI4KB KATNA1 MYO10 HAUS6 MKLN1 THADA EPN2 MALRD1 AKR1E2 APPBP2 ERC1 UGCG DCP2 TRA2B MCM6 ZNF148 DENND4C ADCY9 ZC3H18 ZC3H13 PER2 SLC25A24 TMEFF1 AKAP7 SEC24A MCM3 SYDE2 PLEKHA7 OSBPL10 HPRT1 BRD10 NECTIN3 ST7 UBAP2 CSNK1A1 PEX1 STIL YY1AP1 UGGT1 ZMYM4 NQO1 ACAP2 UBE2I DHX29 C5orf15 RUSC2 ZNF79 PRRC2C TEX10 NARS2 PTCD3 MFSD11 FAM168B LRWD1 GFM1 BPNT2 FAM120B NIPBL ZFX EML1 ZFYVE26 TRAPPC6B EMC2 SHKBP1 PPHLN1 SNX11 FNDC3B AP5M1 PPP2R2C SLC39A6 SECISBP2L UBR3 DMC1 DNAJC16 DENND1B HDGFL3 GON4L ILF2 KIF2C DIPK2A MAPKAP1 MPP7 TSN ATP5F1C DGKH RAB3IP S100PBP PPP1R12B RPS15A SNX27 CARM1 DICER1 PPP5C CIRBP BARD1 NBN OTULIN EFCAB11 FGGY HERC1 FARSA CEP192 VAV3 HERPUD2 CHD1 MYO5C DCAF17 GLIS2 FUNDC1 RNGTT USP54 EML5 ORC4 DYNC2I1 RNF114 ZNF462 KDM5B MND1 MCFD2 USP32 TBC1D31 BCL11B METTL9 FBXW4 NUCB1 VEGFC ECE1 N4BP2L2 SLAIN1 LONP2 SFMBT2 RNF214 ERCC6L2 KDM1A FBXL13 SCMH1 SENP2 TRPS1 RPS5 CDK5RAP2 MCCC2 PSMA5 RANBP9 PARP12 ATR RHOBTB3 TRAF3 CCDC126 FGD4 CDC42BPB NFIB RBM4 XPO6 RASSF8 HMGCS1 FCHO2 SOS1 POC1B ANKRD12 STT3B LRP11 AVL9 ANKAR CPT1A ZNF410 GNAQ KITLG SENP6 SRPK1 SPECC1L NCOA2 BIRC6 TNRC6A MAN2A1 USP10 CARNMT1 MORC3 LARP1B LZIC MELK CRIM1 UBR1 CORO1C TOP6BL SFXN1 SETX TBPL1 PARP8 PPP6R3 TOPBP1

Column: oncotarget-09-14580-s004.xlsx-Table_4-Unnamed_2
Caption: H3K36me3 signal increases dramatically at 5ʹCEs, as in the case of ZKSCAN1 (Figure 2H, **Supplementary Table 3**)
Genes (1606): KANK2 AHCTF1 PEDS1 ZNF124 APPBP2 STK4 ESR1 KIF2C ARSG CCDC7 FBF1 ATL3 ARNT2 PIP5K1C WAC TUT7 ANKAR PPP1CB NPHP3 MAPK8 RBM33 ASPH ZNF398 SATB2 ANKRD11 MCFD2 RMND5A ATG7 ELP3 FBXW8 FARS2 SYTL5 GALNT7 SRFBP1 DTNB TIMM23 BARD1 MCM6 SCFD1 SDK1 TMLHE PHLPP2 ATP9B HERC3 ENPEP DEPDC1B CARM1 TMEM138 GLG1 POLR3C PTPDC1 CARNMT1 MAP2K4 YY1AP1 MRPL47 ARL13B UEVLD ATP13A3 NOCT FAM168B GFPT1 ADGRV1 SMYD3 SETDB2 EPHA3 ME1 NECTIN1 ISOC1 MVB12B EXO5 CUX1 RPS6KB1 VIRMA ZNF782 IARS1 GNAS DNAJC1 UQCRC2 TAS2R14 RIT1 YAP1 ZC3H18 FARP2 SP140L PDXDC1 SCMH1 HECTD2 SLC9A7 LATS2 MCCC1 NOL10 MARCHF6 LIN54 KIF16B SEC23B TOGARAM1 ADAMTS19 ZBTB8A ANKRD26 DACH1 SLC25A24 SNX11 KDM1B ATAD2 XPA FGGY FBXO7 NFE2L2 ZFX GALK2 CDK17 CDC42 ZNF91 MSH2 CD163L1 DROSHA PDXK WDR89 FNBP4 OAT ATP23 ENO1 ZBTB44 PIAS1 PGR TRNT1 GPBP1L1 YTHDF1 PMS1 ITCH SPATS2L UGGT1 PDHX HADHB DIP2C PHAX TBC1D12 MBNL3 SPPL3 FAM216A KANSL1L CARF ADPGK GABPB1 PSMA7 UVRAG ZZEF1 SGMS1 MYBL2 UBE2D2 LSM14A DMTF1 SLC39A6 PMPCB PCBP3 RYK SMAD5 RASSF3 CSE1L SMC1A PCNX4 DERL1 UBXN4 MAPKAPK5 ARHGAP12 RNF149 RASSF8 NIPBL TAMM41 EPB41L5 CORO1C BCL11B TAF2 CAPN7 ZNF148 ERBIN UXS1 NKIRAS1 PPP2R5A HERC4 ASH1L SBNO2 ITM2B BTBD10 PPM1B CATSPERB TTC8 RNF114 CCZ1 THOC2 DHPS MIER1 NBEAL1 TMED2 FOXP1 SOS2 ASXL1 ACSF3 RPA1 S100PBP TFDP2 WDR7 KTN1 MYO9B ASCC3 GLIS2 HECTD1 CCSER1 PSMA5 SUPT5H STAM2 ERCC6 TMPO NETO2 LTBP1 EML5 DEMA1 DENND4C CTDP1 CRY2 PATJ STRBP CREBBP PLEKHM1 TRIM37 PDE8A SERINC3 CCDC9 SANBR ABTB2 FBXL13 PPM1D FIP1L1 PPP1R12B TOLLIP SECISBP2L RPRD2 RNF13 STK11 TNPO1 GTF2F2 ATRX NUDC MAP7 CNOT10 LCLAT1 RIGI DCUN1D4 FGD4 ST7 RSF1 TRPM7 KAT6A UBE2G1 RAB21 PI4KB HMGCS1 FARSA VPS13C CDC73 CDH18 SCYL2 NAA16 PRMT5 ANKHD1-EIF4EBP3 MYO9A BPNT2 EIF3E ADAMTS17 MLLT3 BRIP1 ZBTB1 MLH3 MTMR12 NUCKS1 GNAQ CEP85L STT3B MARK4 SFI1 WSB1 DOCK5 SLC30A6 PPM1H PPP4R3A LRP1B MTCL2 SRBD1 SHOC2 KDM5B ZC3H6 AMOTL1 REPS1 RERE STK3 BCAS3 WDR33 PCNX1 CNOT6 DYNC1H1 PPP4R1 REV1 MTDH PRRC2C CEPT1 ECE1 APOOL DENND1B DCP2 SLK CASP8AP2 TSC2 ZNF418 PRKACB GTF3C1 RSRC1 NCOA2 FBXL4 STIL MARVELD2 ARHGEF12 RPRD1A TANC1 GPATCH2L NUP50 KLHDC4 WWC3 SUMF1 SNX14 TEX9 SOS1 FUNDC1 UBE3C RUSC2 SF3B1 PDS5B MTNAP1 CACTIN NUP214 FOXJ3 XPO6 ZNF525 PDIA3 PPP1R21 TXNDC11 CWC27 PSMD1 MIMS1 ERC1 SLC11A2 EZH2 ARL8B USP25 ARID4A CCDC126 HBS1L AFF4 MTUS1 COBLL1 SOBP BMP7 ARAP2 RIC8B UBR1 DNAH14 PARP8 TBCD TOP6BL BRINP3 DCAF5 THADA CNOT2 PEX1 LARP4B NDUFS1 FGD6 PHIP SWT1 ATXN2 SCAMP1 TTC13 PIGB RAPGEF1 WAPL SLF2 SEMA4B UIMC1 RAB23 PLPBP NUDCD3 RPE GTF3C5 ALMS1 WWP1 RPS6KC1 ZC3H13 CEP192 ZCCHC2 MAST4 UGP2 ZKSCAN1 CARHSP1 FAM169A ABHD2 VPS50 PPP6R3 LUC7L2 NMNAT1 RPRD1B ARF3 UHRF2 CEP70 CAMTA1 ASAP1 KIF24 PWWP2A DNMT3B TAOK3 ZC3HC1 DNAJC6 AXIN1 POC1B PTCD3 RELL1 XRN1 SMARCC2 HUWE1 RSL1D1 ZDHHC21 ANK3 STAU1 SGCG KITLG MYOF GSK3B CAPRIN1 ZDBF2 IBTK MAPDA PRRC2B NHSL1 ACAP2 COP1 CLEC16A EIF2AK1 CANX RNF10 BTAF1 OGDH LRRD1 PFKP RAB7A PHKB CDK8 MED12L NBN PSMB1 CDK13 EIF4B BZW2 GRB14 NARS2 EMSY NOL12 SRSF4 POLI COG2 DDX21 UBR5 PBX1 PAK2 PRMT2 SLC2A13 PLEKHM2 MLLT1 TPD52 MPPED2 SDCCAG8 ATE1 TP53BP1 PPARG RNF111 MIER2 CNOT1 SAP130 EEF2K DPP3 SRCAP RNASEH2B DOCK7 ZSWIM6 SLMAP NRIP1 SNX13 CUL3 CADPS2 PCSK6 TAF4 TICRR MASTL DNAI4 TENM3 MAP3K4 PRELID2 CHD7 SYDE2 LPGAT1 PCNX2 USP34 TRIO RBM12 HERPUD2 TMTC2 CEP89 AFG3L2 MYO5B PDIA4 TLE1 MCM3 INPP4B CACUL1 PITPNB TRA2B NOLC1 TCF25 EFNB2 NAGLU WDR37 CYRIB EIF3H PPP6R2 OSBPL2 PARP9 MTRF1 SELENOI MAN2A1 CDC42BPB LCOR AGAP1 SNX27 CTNNBIP1 URI1 APBB2 EIF2AK4 INTS8 SLX4IP NEMP1 GOSR1 NUP35 ADCY9 DLG1 RNF214 AFTPH CCDC47 ZMYND8 MRPS18B DOCK1 EYA3 PSMD5 SMARCC1 PLXDC2 DDX60 TMOD3 KATNIP PEDS1-UBE2V1 TRIP11 MITD1 KDM3B TNRC18 PPP2CA GGCX CBFA2T2 ZNF766 HERC1 VAV3 WDHD1 FAM228B PAN3 XPR1 OXCT1 SP100 MIA2 DDX42 TTC3 RLF TRPC1 GFM1 SFMBT2 DNA2 PHF20 GTPBP4 UBN2 PEX13 ZNF566 NMRAL1 FAM53B SENP2 CAMSAP2 HSPA9 DNAJC3 GRIK2 ZMYM4 SLC25A26 LRCH3 USP8 HIPK2 SGPL1 MFN1 NUP205 USP42 AGTPBP1 ST3GAL3 COL24A1 RPS15A GRIP1 ZNF133 PKP4 CHD8 SEPSECS ERBB2 RNGTT XPO1 CEP72 SBDS SETD3 TMEFF1 EGLN1 CD46 PARD3 XPNPEP3 PCMTD1 RIPK1 DNAJB12 CRCP TRIM24 SETD5 REPS2 SPEN ERCC6L2 SEC16A RBL1 PARP14 CDC42BPA PRCP VAPB GDI2 HOMER1 SAFB2 SLAIN1 ACSL3 MAPK6 TLK1 HACD1 OTUD4 CELF1 NUP153 AOPEP PDPK1 PSEN1 SYT1 REXO4 DNM2 TET3 EVL BDP1 DDI2 CCNY ERCC4 FAM114A2 NEO1 SF3B3 NBPF1 WDR59 ATP5F1C CPSF6 AGFG1 JARID2 RMDN3 RANBP17 RALBP1 ICA1 CBFB TAOK1 ECT2 ZNF638 LRP5 RABGAP1 GSE1 ELP2 BIRC6 AKAP7 CREB1 GRM4 TDRD3 GREB1L WDR41 CHMP5 RAD18 BRD10 POLR2A MAP3K21 KYNU HOOK3 SMC3 HAGH AATF TM9SF3 TASP1 NUSAP1 PDGFRL TXNDC16 NPNT TJP1 SNRK PALB2 HIF1A TRAPPC8 GCN1 NSUN2 SMURF2 RBM5 RHBDD1 FGFR2 PRKG1 MCCC2 YPEL2 LDLR PARP4 PTPN2 AQR PRR14L SCLT1 AFF1 KMT2C SENP6 EPHB4 ARFGEF2 EPS15 PRDM2 GAPVD1 GCAT OGA UBXN2A ZBTB40 XRN2 KDM4B RAB31 SFXN1 TOP1 KIF13A ERGIC1 USP7 SIRT5 WDPCP ZBTB46 MOCOS CTBP1 SEMA3C NCKAP1 MSH3 NUFIP2 AGPAT5 RBM4 RAD51C MID2 VEGFC OXR1 EMC2 FMC1-LUC7L2 TPTE MAPK9 PICALM TXNL4B DCAF17 AEBP2 FCHSD2 PTPRK IGF2R SCNM1 HMBOX1 RAPGEF5 DGKH FKBP8 LARP4 ZNF839 MIB1 CAMLG CHD1 PRPSAP1 ORC4 PTTG1IP GINS1 DNAJC13 HELZ ADAM22 AMBRA1 SEC24A ILKAP SMARCA5 CRIM1 PRUNE1 KANSL1 TNRC6A IQGAP1 PTK2 CHAF1B COG5 RBBP8 FOXK1 TIMMDC1 GABPB2 TTBK2 STARD10 WDR20 MRRF MSANTD3-TMEFF1 TTC6 ILF2 NCOA3 TTC7A TMEM120B GOLPH3 ABHD17B RARS1 SMARCA2 TTC39C RC3H1 UBE3D KMT2E EPCAM FAM13B NNT STRN3 EDEM3 NOM1 MAGI1 RBPMS PTBP3 MED4 LAPTM4B SLAIN2 KLHL5 DENND1A TRAFD1 NAALADL2 ZC3H7B SCUBE2 PBX3 GGA3 MAN1A2 GMPS EFR3A PAPOLA ETNK1 MYBL1 PPP2R5C VPS36 PPA2 NUP98 CAMSAP1 CCNB1 CHEK2 HPRT1 CUL2 CIZ1 CDS1 TMEM181 FNDC3B GFRA1 HERC2 ELF1 ACAD11 DCAF6 N4BP1 CD276 KAT6B CCDC125 CCZ1B DDX17 MLYCD KLC1 CCT2 HPS5 ROCK1 CUL5 SPATA13 ZZZ3 UCHL3 KHDRBS1 SLC15A4 AGK FRMD4A CNOT8 VTA1 TSPAN15 USP32 DPY19L1 ATAD2B INTS2 OGG1 DIPK2A NCOR2 LCORL CAST CCSER2 BRF1 ZC3H12C TEX10 GPD1L BAIAP2 SMAD2 ATRNL1 TNS3 FAM193B MANBA C6orf141 NFAT5 SEPTIN10 KIF5B CEP128 USP10 ESYT2 PITRM1 ZDHHC20 FMN1 GON4L DDAH1 CCDC14 ESRP1 MYCBP2 PHF21A CD99L2 ANKRD12 ZNF562 LRPPRC REV3L SYNE2 ADARB1 ZNF236 BAZ1B PUS7 HACL1 LRP11 GRHL2 WDR1 SLC60A2 FOXK2 AKR1E2 EML1 SULF2 CFLAR FBXL5 SCAF11 KIAA0319L ABR ATR PILRB TMEM116 MFSD11 CARMIL1 PIK3R1 CDK19 AAGAB SPG21 WIPI1 KDM4C CD109 DCTN6 SLTM SLC12A2 EIF3B CREBRF DDX27 UBR2 RCOR1 SLF1 CCDC134 SETX SLC39A8 PTBP2 TRAF3 ANKIB1 NQO1 SKA3 TMCC1 USP1 SUPT16H PSD3 SARNP DHDDS QKI SPECC1L PTPN9 ABCC5 DCLRE1B POLD1 MAP3K5 FBXW7 USP45 METTL9 PARN R3HDM1 CHD6 TERF2 SP3 EXOC6 SLC38A10 ANKRD13C TRMT61B UBR3 FRYL RREB1 N4BP2L2 NEMF LMBR1 UBAP2 SAV1 CCNE2 RANBP9 DNAJC16 SLC25A13 CHAF1A GPBP1 TDRD5 ITPRID2 NFIB DDX6 MORC3 CEP43 STX16 DPP8 TBPL1 AURKA RBM23 ACP6 METTL6 ANKRD17 ZCCHC17 CEP85 PRMT3 CAMKMT HP1BP3 RAB2A MRPS35 CTNNA1 RNF216 ROBO1 IGF1R PTGR1 CEP95 WDFY3 PDCD11 MTX2 SLC12A7 SPECC1 EIF3C NBEA USP48 NPEPPS SPG11 ANO6 C5orf15 PHF12 LMNB1 DISC1 STX5 UBE2K NCAM2 LONP2 ZFAND6 VRK2 AVL9 CC2D1A USPL1 BBS9 DAP3 PTPN13 CHD1L FBXO11 C8orf76 TRIP12 CCDC91 CPT1A ING5 LRP6 MBOAT2 PIK3R3 MON2 ZC3H14 TLCD4 UTP4 ZNF331 NEIL3 GLIS3 MED13 HNRNPLL DSCAM EIF5 ATF7IP PDS5A LIFR OLA1 AKAP13 PUM2 ASH2L POLA1 SCAPER PNN TMEM135 SUPT20H SEPTIN9 ARHGAP10 KIAA1958 SLC39A10 GNB1 SETD2 BAZ2A ZNF142 MAPK1 ABCA3 PSMD9 NFKB1 TBC1D14 PET117 GSPT1 UGGT2 TBCE QTMAN FCHO2 NLK ZFHX3 LRWD1 PRKAA1 USP3 AP5M1 RBM6 TUSC3 SHANK2 R3HDM2 DGKD PRR4 ATXN10 NUCB1 AARS1 NR2F2 ATF1 SNX5 TANC2 BRAF SLC33A1 BRD1 CCDC66 DBP EPN2 TMTC1 NDUFA10 AHNAK VPS13D EHMT1 RAB6A ORC5 PPWD1 DNAJC5 SUCLG2 RFWD3 POLE2 PPP3CC MAPKAP1 TULP4 ZNF800 HIPK3 TBK1 BRWD1 TNNT1 HAUS6 BAZ1A BPTF UTP18 CSNK1A1 EIF4E3 CAP2 UGCG FTO USP31 SDF4 TP53BP2 WDR74 ZMYM2 MRPL22 DTNBP1 UBA2 AZIN1 SPICE1 SENP5 ECPAS SOX13 TBCEL ARFGEF1 NEDD1 SUCO ZNF367 TRAPPC9 CHSY1 ADCY1 TOM1L1 MELK TEX2 STRN OPHN1 PTDSS1 TRAF5 PRRG1 KLHL24 CWF19L2 ARMH3 UPF2 GPD2 PUM1 FANCI SPATS2 NFATC3 ATXN7 BMPR2 TPM4 DEK DOP1B RAB3IP RILPL1 SIPA1L1 SLC38A1 CLIP1 MGAT5 VTI1A REL MBD2 DAGLB PTGES3 LARP1B DNASE2 SEC31A PPP5C UBE2Z CDYL KLHL8 GRHPR FAF1 ATXN1 C2orf42 STAG2 AP4E1 UBAP2L FUT8 GIN1 SMG1 CHST15 PCNT TET2 YEATS2 MAP3K2 SS18 HSDL2 SLC7A2 SNX25 CLTC NRF1 KPNA5 DTWD2 NHLRC2 KDM5A ELF2 COG3 PLEKHA7 UBP1 JADE2 PHF14 HTT KIF20B CSDE1 FBXL17 ULK2 MYO6 DMC1 NF1 PHLDB2 ZNF652 ZNF410 CCDC6 NRDC CSPP1 ST8SIA4 MKLN1 FKBP15 CELSR1 COG6 PIK3C2B ZNF514 TRIM33 SARS2 MYO10 SULT2B1 SORT1 MNAT1 CFDP1 TOPBP1 CCDC90B ADAMTS13 LDLRAD3 THSD4 NAPB CHFR ZNF362 GLE1 LZIC RBM14-RBM4 STK39 ANKHD1 RTF2 TUBGCP3 TBC1D31 DPH7 ATF7IP2 GRTP1 ANO10 PPP1R13B VWA8 PLEKHM3 CCAR1 ARHGAP5 TMEM38A NECTIN3 TMEM245 RTN4 CDR2 MLLT10 GSAP HAT1 VMP1 POLQ ARHGAP32 CHD2 CCDC148 HNRNPC TCFL5 ETFA MBTD1 DHTKD1 SDHAF2 BBX SLC9A8 STK38 KPNB1 RBL2 ATP11C RNF169 BACE2 RAB5A HABP4 ARMC9 DICER1 ATG2B ENGASE DHX29 CYP51A1 MROH1 TMEM65 TNPO2 TSN HMGCLL1 KCTD3 TNKS2 OMA1 FANCL DCBLD2 RAI1 FIG4 MAD1L1 CIRBP MATR3 TMEM165 POF1B WDR43 SCRN1 RNF19B GPATCH2 FOXO3 VPS35L UTRN PER2 ARIH1 KLHDC10 FBXW4 ZP3 EXOC6B TRPS1 POMT1 MSANTD3 SLC4A7 KATNA1 QSER1 GTF2I AP3S2 TLCD4-RWDD3 IPO9 SACK1B CNTROB CTCF SYTL2 SLC25A16 CAB39 ZFYVE26 CDH1 PRORP BAZ2B AGO2 PPP2R2C LRCH1 KDM8 PLOD2 NBAS RASA2 UNK MDM2 RASA1 EXOC2 SRPK1 KIDINS220 PAWR ZNF462 MAP3K1 MINDY3 TC2N CCT4 PSMD14 OSBPL11 SPAG9 LEPROTL1 UBE2Q2 ATP6V1H SHKBP1 PAPSS1 SIPA1L3 TIMP2 INTS3 TANGO6 MALRD1 UBE3A PARP12 CEP350 PSPC1 UBE2I MRTFB PCLO TPST1 MRPS31 DGKE NUP210 RPS6KA5 MFN2 LRBA DHX34 EEFSEC CDK5RAP2 CPEB2 BRAP SAMD4A FHIP2A TTC28 PTPRA BACH1 GTF2E1 SEZ6L2 SMYD4 C1orf50 YIPF4 ZNF81 SMC4 EFCAB11 ACTR2 NAB1 RPS5 RAD54B FKBP3 VAMP3 CRKL ATP9A PPIL4 USP54 NFATC2 FAM185A XPO5 PCCA PARD3B GATAD2A ZFAT CPNE3 HDGFL3 KEAP1 RCL1 PKD2 PHC3 TNFRSF21 ZNF516 STAG1 BRWD3 SCAP GLCCI1 TNPO3 NSD2 METTL3 TMEM268 FAM120B C6orf136 HIPK1 MEIS3 PPHLN1 ELK4 PHTF1 RSBN1L NUP54 FAM120A MTCL1 ELMOD3 CTNND2 NEK4 PPFIA1 SPIDR MND1 ABI2 RAB11FIP1 HECW2 MESD OTULIN DLG5 ITPKC ZFC3H1 VPS13B ATP7A EED VRK1 KDM1A RNF138 NEK7 RAD23B CAPZA1 PCMT1 EPHA6 ARPIN-AP3S2 C17orf67 BANP PRKAR1B CDYL2 OSBPL10 TAB2 ZNF79 SCAF8 CLASP2 IDE ARHGEF28 RUNX1 DDHD1 RBM39 THAP4 IFT46 GIGYF2 SEC24B PARPBP ST7L MYO5C CNTRL LATS1 EDC3 ERBB4 TRAPPC6B GOLGA1 STX6 PLCH1 ANKRD36 TBC1D5 EHBP1 TBC1D1 SCCPDH DYNC2I1 CRAMP1 EMB ZNF586 TBC1D30 BMAL2 CLASP1 TASOR MARCHF7 ITPR2 FAM20B PPP6R1 SNX1 ACBD6 SPAG1 ANKS1B CLNS1A RHOBTB3 MPP7 ORC3 FBXO9 UBQLN1 ACVR2A EIF4G3 MAST3
